Paper: PMC9479653
Gene lists read by software from the paper's tables and supplementary files (Rummagene). Names were converted to human gene symbols, whatever the organism studied; row order is not kept.

Column: Cytojournal-19-49.nxml--MoAb_CD
Caption: Immunophenotyping by flow cytometry analysis [**Table 1**]  Flow cytometry report on needle rinse of FNA of the lesionCD45CD1aCD5+CD7CD2CD3CD4CD8CD4+/CD8+CD56CD57HLA-DRCD10CD20CD22CD19CD38CD34
Genes (12): B3GAT1, CD19, CD2, CD22, CD34, CD38, CD4, CD7, CD8A, MME, NCAM1, PTPRC
